Paper: PMC12455829 (part 5 of 5)
Gene lists read by software from the paper's tables and supplementary files (Rummagene). Names were converted to human gene symbols, whatever the organism studied; row order is not kept.

Column: 11658_2025_792_MOESM14_ESM.xlsx-Blad1-Supplementary_Table_13_Enrichment_characterization_and_function_of_FET-sarcoma-specific_transcription_factors
Genes (17): CREB5, CTCF, E2F6, FOSL2, JUN, L3MBTL3, MEIS1, NKX3-1, POU3F1, RFX1, RUNX1, SOX6, SOX8, SP100, SP2, TFAP2A, ZBTB38

Column: 11658_2025_792_MOESM15_ESM.xlsx-DDIT3vsBRG1IP-Unnamed_14
Genes (159): ACTL6A, ACTR3, ADD1, ADNP, APEX1, ARID1A, ARID1B, ARID2, ASF1A, ATL2, ATM, BAZ1B, BCL11B, BCL7A, BCL7B, BCL7C, BICRA, BMI1, BRD4, BRD7, BRD9, BYSL, CABIN1, CAD, CAND1, CAT, CBX3, CBX5, CD47, CDC5L, CDKN2A, CDYL, CEBPB, CHD3, CHD4, CHD7, CIT, CPSF2, CREB1, CSNK1A1, CSNK1D, CSNK1E, CSNK2A1, CTCF, CTNNB1, CUL1, CUL3, CUL4A, CUL4B, DDIT3, DDX5, DPF2, DPF3, E2F6, EED, EFTUD2, EP400, EWSR1, EZH2, FANCA, FUS, GTF3C3, H2AX, H2BC21, HDAC1, HDAC2, HDAC3, HIRA, HMGB1, HNRNPA1L2, HNRNPA2B1, HNRNPC, HSP90B1, ING1, JUNB, KDM6A, KIF14, KIF20A, KPNA1, KPNA2, LMNB1, MACROH2A1, MBD3, MDC1, MED17, MED6, MYC, MYEF2, MYO18A, NCOR1, NCOR2, NF1, NONO, NOP56, NPM1, NR2C2, NSD3, NUCLEOLIN, OBSL1, PABPN1, PBRM1, PELO, PHB1, PHF10, PHIP, PML, POLR1G, POLR2A, POLR3A, PSME3, RAB5C, RAD18, RB1, RBBP4, RBPJ, RCOR1, REEP5, RNF2, RRBP1, RUNX1, SCML2, SIN3A, SIN3B, SIRT7, SLFN11, SMARCA1, SMARCA2, SMARCB1, SMARCC1, SMARCC2, SMARCD1, SMARCD2, SMARCD3, SMARCE1, SMC3, SP1, SS18, SS18L1, STAT1, STAT3, STAU1, SUZ12, TAF15, TENT4B, TERF2IP, TOP2B, TOPBP1, TP53, TRIM25, TRIM28, UBN1, UPF1, VAPA, VIRMA, WDR77, XPC, XRCC6, ZBTB7A, ZMYND8

Column: 11658_2025_792_MOESM15_ESM.xlsx-DDIT3vsBRG1IP-Unnamed_15
Genes (145): ADNP, AHCTF1, AHDC1, AKAP8, AKAP8L, ARID2, ARID5B, ATF7, BPTF, CBX2, CDC5L, CEBPB, CEBPZ, CENPA, CENPB, CENPS, CGGBP1, CHAMP1, CTCF, CTCFL, CUX1, CXXC1, DDIT3, DLX6, DNTTIP1, DOT1L, DPF3, DR1, E2F6, ELF2, FOSL2, FOXC2, FOXK1, FOXP1, FOXP4, GATA2, GATAD2B, GLYR1, GPBP1, GZF1, HMBOX1, HMG20A, HMG20B, HMGA1, HMGN3, HOXB4, HOXD11, JRKL, JUN, JUNB, JUND, KAT7, KDM2A, KDM2B, KDM5B, KIN, KLF16, KMT2A, KMT2B, L3MBTL3, LCOR, LTF, MAZ, MBD2, MBD3, MBD4, NFX1, NKX2-4, NR2C2, NR2F1, POU3F1, PRDM10, PRDM15, PRDM2, PURA, PURB, RBPJ, RFX1, RFX5, RLF, RUNX1, SAFB, SAFB2, SKI, SON, SOX6, SP1, SP100, SP110, SP2, SP3, SPEN, SRCAP, STAT1, STAT3, TCF20, TEAD1, TEAD3, TERF1, TERF2, TFAP2A, TFCP2L1, THAP11, THAP4, THYN1, USF2, WIZ, YBX1, YY1, ZBTB1, ZBTB10, ZBTB17, ZBTB2, ZBTB21, ZBTB33, ZBTB38, ZBTB43, ZBTB7A, ZEB2, ZFHX3, ZFHX4, ZFTA, ZNF148, ZNF174, ZNF207, ZNF217, ZNF24, ZNF280C, ZNF281, ZNF292, ZNF318, ZNF384, ZNF512, ZNF512B, ZNF592, ZNF598, ZNF609, ZNF644, ZNF687, ZNF703, ZNF709, ZNF740, ZNF800, ZNF830, ZZZ3

Column: 11658_2025_792_MOESM15_ESM.xlsx-SWISNF_components-Supplementary_Table_14_Proteins_analyzed_in_comparison_between_DDIT3_IP_and_BRG1_IP_MLS_comparison_2
Genes (31): ACTB, ACTL6A, ACTL6B, ARID2, BICRA, BICRAL, BRD4, BRD7, BRD9, DDIT3, DPF1, DPF2, DPF3, EWSR1, EZH2, FUS, PBRM1, PHF10, SMARCA2, SMARCA4, SMARCB1, SMARCC1, SMARCC2, SMARCD1, SMARCD2, SMARCD3, SMARCE1, SS18, SS18L1, STAT3, TAF15

Column: 11658_2025_792_MOESM17_ESM.xlsx-Blad1-Unnamed_5
Genes (28): ACTB, ACTL6A, ACTL6B, ARID1A, ARID1B, ARID2, BCL7A, BCL7B, BCL7C, BICRA, BICRAL, BRD7, BRD9, DPF2, DPF3, PBRM1, PHF10, SMARCA2, SMARCA4, SMARCB1, SMARCC1, SMARCC2, SMARCD1, SMARCD2, SMARCD3, SMARCE1, SS18, SS18L1
